Paper: PMC12380072
Gene lists read by software from the paper's tables and supplementary files (Rummagene). Names were converted to human gene symbols, whatever the organism studied; row order is not kept.

Column: EXP2-5-e20240087-s002.xlsx-Suppl_Table_13-Supplementary_Table_13_Microbe-related_genes_in_different_brain_tumors
Genes (96): DNAJC13, PRR3, IL17RB, EMC2, RFTN2, MIMS2, NIF3L1, SYCP2, HSPB8, MAP1B, B4GALT7, FBXL15, SMPD1, SLC2A12, IGSF8, ZMYND19, ARHGAP12, SP1, RRP9, TUBGCP3, NSUN2, TMED5, MTERF3, RIN1, UNK, GTF2F1, IRF7, PNISR, PELP1, CHP1, SLC25A3, GRAMD1C, EIF6, KIF22, CPT1C, RUVBL1, CGRRF1, RNF214, IARS2, ALDOA, NEIL2, LDHB, ZC2HC1C, USP39, TLN2, BCAR1, FBXO3, SLC25A20, HSPA14, TELO2, SH3BGRL, RAP1B, FLI1, PPP3CA, CSNK2A2, LPL, DZIP3, NUDT14, IFI16, PELI3, SNX14, DYNLL1, CWC27, KIFBP, RPA1, RAB40C, CWF19L2, CLSTN1, TRAPPC5, RAB5A, ATP6V0D1, RTN4IP1, VPS25, UBE2S, TMEM259, LLGL2, NCOA7, HGS, NEBL, NCOA4, UBE2R2, ASRGL1, ACBD4, ZNF277, TNIP1, PLSCR4, SPINT2, CIAO2A, CLU, GNB1L, HMG20A, PNMT, HECA, LGI4, NADK, TMX1

Column: EXP2-5-e20240087-s002.xlsx-Suppl_Table_13-Unnamed_2
Genes (34): STK39, MAD2L2, RAB5B, TM7SF2, IQGAP1, SEMA4F, H1-0, GTPBP3, HPS5, LYPLAL1, TUB, ARF4, KIF17, CARS2, MXD4, DIDO1, FLRT2, CCDC120, MED27, AKAP8L, DHRS11, CAPZA1, IDI1, TERF2IP, MACROH2A2, B4GALNT4, SHC3, RARRES2, CSPG4, STK10, SLC38A3, C15orf40, AHCY, FBXO38

Column: EXP2-5-e20240087-s002.xlsx-Suppl_Table_13-Unnamed_4
Genes (59): XXYLT1, POLR2F, USP6NL, SQSTM1, TESK1, LAMTOR1, SPINT2, VPS37C, CCDC97, ATL1, ENTPD8, EIPR1, TNFRSF25, NFKBIL1, MTRFR, MGMT, TBC1D15, IDI1, CCDC120, GRK4, CYB561, SHC3, ZBTB38, CAPZA1, MACROH2A2, CD93, ABLIM1, SOX15, DNHD1, ZNF692, PSMC4, UTP11, PTH2R, RABL2B, UBE4B, PPOX, ELOVL7, NACA, ZNF337, HPS5, VWC2, RFX1, ANKRD23, BTRC, THOC3, SLC25A23, EMC9, LMO4, FXYD1, LGTN, ANKRD36, MAN1C1, MXD4, COLGALT2, TSC2, HIC2, RAPGEF3, STX16, CARS2

Column: EXP2-5-e20240087-s002.xlsx-Suppl_Table_14-Unnamed_2
Genes (724): IGSF3, NPAS2, SYK, MYC, TGM2, CDC5L, NRSN1, HSPBAP1, HYAL2, SSTR1, ATPAF2, RUNX1, MAPK9, AIMP1, CYFIP1, KCNK3, ST8SIA3, COQ2, ECHS1, CXCR2, GEMIN5, PLD3, MTHFS, GNS, CFH, TMSB15A, GSTT1, PRKCQ, LOXL2, HSPA1B, IL17B, GIT2, LPAR5, RYR3, PAX6, NRP1, SEMA5A, SLIT2, PCBP2, SERPING1, RNF185, NELL1, RARS2, ITPKC, GPR82, IGFBP3, RUBCNL, CCL2, RTN1, POFUT1, GSK3B, CSPG4, CHST6, GGT5, PLEKHA4, PCSK2, CPA3, DHFR, IGF2BP3, CKAP4, SOCS1, DLAT, INHBB, RTN4, CCR5, CPE, TNFRSF14, FBXO17, DGCR8, MAOB, IFIH1, ADORA1, PARP4, IFIT5, EIF3D, ANPEP, MTHFD2, TNFSF13B, HAVCR2, FN1, DUSP5, ATAD1, IGFBPL1, MSR1, IL10, ITPRIPL1, SPHKAP, F2R, BMI1, CHGB, IGFBP2, LOXL3, ATP6V1E1, CCL5, NUDT5, GNL3L, EIF4E3, PKLR, LY6E, C3AR1, MMP2, PI15, PLK2, MTMR14, F13B, MEOX2, FOXO1, APEX1, RAB33B, LGALS8, AQP7, SP1, FDX1, AREG, CLSTN2, EIF3H, HCK, PXDN, SUV39H2, ABRAXAS1, HVCN1, L1CAM, RBM18, IL10RB, HEY1, PLTP, MAP3K5, PTAFR, S100A8, NPC1, MAP1LC3A, NFS1, CDKN1C, SOCS3, VAMP8, CTSA, CD59, EDNRB, GRIK2, LBH, PDHA1, NUDT1, MCM2, S100A10, PICALM, HDGF, KHDRBS2, GSDMC, SCG5, SARDH, CCNA1, TET2, PRKACA, ISG20, CXCL1, SHPRH, LIAS, MTPN, AEBP1, HDAC1, TAS1R1, MGMT, RAP1B, KYNU, NPY2R, CHMP5, C1RL, SETD2, PRF1, TP53, SERPINE2, DNAI3, CRLF1, SKP1, ANXA1, SMOC1, LRRK2, IL6, RPH3A, MBP, CD81, TNFSF14, DPP4, PNRC2, CASP1, PACSIN1, CCND1, RRAGB, HSPB1, HRH3, THBS3, MTDH, OSMR, LYZ, PCSK1N, TYRO3, CUX2, IL13RA1, GNG5, CNN3, RNF10, OGFOD1, RPL39, ACKR3, DAPK2, RBM15, EIF2S1, CACNG2, FOXO3, HDAC4, CHMP4A, MTF1, HLA-B, NOX4, SDC4, CFLAR, FGF14, ANAPC15, CR1, FGFR2, SCARA3, S100A16, RELN, GALM, PPARGC1A, HK2, IL13RA2, CFD, SEMA6B, FAM162A, GPR143, LOXL1, RRAGA, ELAVL4, ADH5, EN1, HDAC10, GALR2, MPEG1, FZD7, ITGA9, ZKSCAN3, PLOD2, CD5, GSTK1, PHYHIP, ANXA5, EPCIP, CXCL9, CSRP1, IL24, NRG3, HOXA11, FZD3, GNG12, ERBB2, SAMD4B, JAG1, TCF3, TRIM5, FAP, PDIA4, MAVS, PCP4, MAPK3, C5, MPL, BIRC5, MMP9, GPR162, CRTAC1, ABL1, TTYH3, CHMP6, ZNF22, IL18, TSHZ3, CARHSP1, DAB2, PCDH11Y, SDR39U1, TNFRSF11B, ATP6V0C, RPL3, BID, KCNF1, PCNA, SHANK2, YTHDF2, CDCA7L, KHNYN, HOPX, CDK2, IL1A, ACVR2A, SAR1A, BAX, NAMPT, TTF2, MTOR, ITGA5, ADAMTSL4, SUMF1, H3C10, P4HB, ELOA, HERPUD1, COG2, STAM, GRIK3, DKK1, NOP2, TUBB2A, HSPA1A, DAG1, IKBKE, GPRASP1, SOD2, PTEN, LDHB, ALCAM, GRN, U2AF1, DIRAS3, CMIP, IGF2BP2, CDC6, PDHB, MAPK1, RUMY1, CHEK2, PSMC2, STEAP3, GLIPR1L1, CD86, HUS1, CASP4, KMO, NR1D1, TXN2, APOBEC3C, TGFBR2, NOD2, VDAC2, S100A9, ADM, GNG13, SH2B2, CXCL10, UGP2, SPON2, PLAT, CD22, BNIP3, ITGB7, FDPS, CD70, OPRK1, AOX1, PTK6, FTO, WNT6, SFXN4, RDM1, FCGR2B, EGFR, HPCAL4, MCF2, NALF1, LGMN, GABRD, DRAM1, LDHA, HSP90AB1, RB1CC1, OGFR, SIRT5, RRM1, FUCA1, TNF, PRKCB, SHMT1, ENPP2, IBSP, FKBP1B, LGALS3BP, IGFBP6, ACBD5, GDNF, ERCC5, UBQLN4, PCDHGB2, HOXB2, THBS2, CAPN1, TOP2A, ZCCHC4, NDUFB2, DLD, CST4, PRKCG, SUPT3H, IL17RA, MET, VEGFA, FCER1G, C1R, CA9, TRIM13, HDAC7, PTX3, LIFR, IL2RG, MYD88, TNC, PYGB, PKM, YWHAG, CDC25A, BDH1, EIF2AK4, FANCD2, TUBA1B, AIF1, SPP1, GZMB, ITGA3, SPATS2L, CASP6, INA, LAMP2, ELANE, BICC1, DKK3, PDGFRA, PABPC3, CTSL, MGST1, GPI, DRD2, ABCG2, CD8A, ALKBH3, RPS9, EDNRA, VCAM1, ADARB2, TNFRSF19, ABCC8, RPL8, C1QC, GRIA2, LITAF, TNFRSF12A, RAPGEF3, RPA1, BANK1, CFAP100, EMP1, DRC2, ITGAE, AURKA, CTSD, ERCC1, ALDH3B1, ALDH2, PAK1, EEF2, CCL18, TGFBI, CYP2E1, CDH6, SIRT6, CMTM3, PDGFA, SPATA6, EIF3L, SFRP4, UNC5A, LHX2, CHRM3, PDPN, VIM, ALDOB, STC1, NGLY1, LHX6, DNAJB6, FLII, SLC7A7, SLC31A1, CHI3L1, NDUFB9, TNNT1, BMP2, RECQL, TAGLN2, PLA2G5, CD79B, SEC61G, DISP2, SLN, ULBP1, MAPK8IP1, GRAP2, FANCA, RAD18, HSPA5, RPS19, SDHC, NSUN4, C3, EYA3, CENPN, SIRT1, IL1R1, NFIL3, AQP3, SRD5A3, NGFR, DSG2, NLGN2, NSUN7, FASN, TXNRD2, RFC2, MT3, SET, PML, SDC1, CCNE1, APLNR, CAV1, TNFSF4, GLS, ARG1, GPNMB, NETO2, ZAR1, SLC16A1, SNCA, VTI1B, FGF2, EIF4A2, EIF4A3, OGDH, OXTR, HOXB7, SNAI2, CXCR3, PAQR6, LIPT1, CDKN2A, COL4A1, ID4, ZNF33A, ANXA2, ADI1, CYGB, PLCG1, USB1, PGAM2, CALCRL, ULK1, GNMT, LENG9, PGBD5, TP63, YTHDC1, MX1, CCR2, TBC1D5, LEF1, YTHDF3, STEAP2, TMEM26, GABARAP, SMURF1, CORO1A, ITGB4, PHB2, CD37, SEZ6L2, HK3, CXCL11, BMPR1A, NRG1, GADD45G, GRIN3A, SNAP91, MSI1, PIK3CA, SCN3A, TP73, POLE3, RGS4, PRRG1, CKMT1B, STOX1, FGF7, GRID1, MDH2, CASP9, HDAC5, NMD3, GAPDH, BMAL1, MASP1, FHL2, GRID2, MAPK8, MELK, TRIM22, ZNF217, GNL1, COL1A2, TRMT112, CDK4, MSH2, ITGB8, NCF2, ITGB2, PIK3CB, NLRC5, CBS, PYGL, HDAC9, SLC11A1, PTPN6, ZBTB16, MPV17, HNF4G, PRKN, MSTN, CX3CL1, APOBEC3F, CDKN1B, CD44, IRF9, ADCY3, LSM12, MAPK10, NFE2L2, B3GAT3, UCHL1, MNX1, ATG10, CASP3, SUPT20H, GPR183, MRM2, ICAM5, GNGT2, SERPINA5, H3C4, GDF11, CASP8, PEA15, CALCOCO2, ISCU, BAK1, GHR, RCAN2, NMB, DEK, PRKAR2B, SIRT2, BAG1, EID3, ELN, AGT, IRS2, SFRP1, AMZ1, ENO1, S100A11, TCIRG1, FERMT1, LYVE1, CLEC5A, TOP3B, MUL1, EIF2AK3, MMP14, SH3BP5, CDK1, RNASE6, CXCR4, HSD17B10, PSPH, ANG, RCSD1, CTIF, NSUN5, KLKB1, G6PC2, ATG16L2, OLFM1, SIRT7, COL6A1, CD244, ARC, WEE1, CYFIP2, NEDD9, STMN1, TNR, FOLR2, DLC1, ZSCAN20, OTP, ATP7B, PLOD1, C5AR1, PPARG, NSUN6, ALKBH5, CXCL6, ACSL1, PROM1, CCND2, CCN3, NELL2, FABP6
